Source: Rummagene, which extracts columns of genes from supplementary tables. Genes are given as human symbols even where the study used another organism, and not in the table's order.

Genes (58): PARP12, PARP9, CD14, IFIT3, TRIM25, IFI35, HLA-F, B2M, TNFSF10, SPI1, PLCG2, HLA-B, STAT1, C1QC, PLAAT4, C3AR1, HCK, HLA-DRA, IFI6, HLA-DRB5, IRF8, TLR4, OAS3, CCR5, PTPRC, IRF9, IFIT2, IRF7, PARP14, PARP10, TLR2, HMOX1, NCF1, CSF1R, CD74, HLA-E, HAVCR2, TLR3, DHX58, SERPINA1, TLR8, IFIT1, ZBP1, PSMB8, CYBB, MX1, PLA2G4C, ISG15, NLRC5, C1QB, RIGI, HLA-A, OAS1, C3, BIRC5, IFIH1, STAT2, OAS2
Column: 13365_2020_927_MOESM3_ESM.xls-Sheet0-Symbol; 13365_2020_927_MOESM3_ESM.xls-Sheet1-Symbol
Caption: as the FC represents genes that experienced 100% increase in expression (Tables S3 and S**4**)  Supplementary file3 (XLS 61 KB)

Genes (59): CCR5, HLA-DRB5, C3, ZBP1, HCK, DHX58, TLR4, NCF1, HLA-A, HLA-B, IFIT1, IRF8, C3AR1, SERPINA1, HLA-E, HLA-F, STAT2, NLRC5, TLR8, IFIT3, IFI35, PARP9, C1QB, IFIH1, CYBB, TNFSF10, PLA2G4C, RIGI, IFI6, IRF9, CD14, TLR3, PTPRC, CD74, PARP10, HAVCR2, B2M, OAS1, C4B, STAT1, MX1, TLR2, IRF7, PSMB8, PLCG2, IFIT2, PLAAT4, FCGR3B, OAS3, HLA-DRA, HMOX1, SPI1, PARP12, ISG15, OAS2, C1QC, TRIM25, CSF1R, PARP14
Column: 13365_2020_927_MOESM3_ESM.xls-Sheet0-Ensembl
Caption: as the FC represents genes that experienced 100% increase in expression (Tables S3 and S**4**)  Supplementary file3 (XLS 61 KB)

Genes (153): IFIT3, ICAM2, MX2, TRIM14, FES, C1QC, BTN3A1, ISG15, PTPRC, CYBB, CSF1R, SERPINA1, IFI44L, MX1, UNC93B1, GFAP, STAT2, HAVCR2, DDX60, VMO1, CD99, APOL2, S100A11, TRIM21, C3AR1, BTN2A1, C1orf162, PLAAT2, UBE2L6, PLCG2, MICB, LGALS9B, XAF1, DOCK8, TLR3, TYMP, OAS3, CYTIP, HLA-B, EPHX1, OAS1, RNF213, PATE2, MNDA, SP100, BST2, OAS2, IFIT2, RUNX1, TFEC, HELZ2, CCR1, IRF8, EFCAB11, CD48, MYO1F, FAM111A, SPI1, GPR34, FGD2, ZBP1, PARP10, BIRC5, TM4SF1, B2M, CXCL2, UBA7, S100A6, NLRC5, SLC2A5, PML, CCR5, TLR4, HERC5, HMOX1, CD74, HERC6, NPAS4, HCLS1, SIGLEC1, DDX60L, CD37, PLAC8, IL21R, C3, IFI44, SLFN13, PARP9, IFIT1, LCP1, SP110, TNFSF10, OASL, HMCN1, ISG20, IRF9, NCF1, LAPTM5, HLA-DRA, STAT1, PSMB9, TMPRSS2, CIMAP1B, BTN3A3, HK2, CTSC, PARP12, HLA-F, APOBEC3G, CTSS, NMI, RPS6KA1, ADA2, PARP14, TLR2, PLAAT4, SECTM1, DHX58, CD300A, IFI16, TYMS, HCK, IFI6, SAMD9L, ALDH3B1, TLR8, HLA-A, PSMB8, HLA-E, ALDH3A1, LGALS3BP, C1QB, ABI3, TMIGD3, IRF7, ARHGAP15, EPSTI1, RIGI, CD14, TRIM22, OR1L6, HLA-DRB5, SPX, IFIH1, MPEG1, ZC3HAV1, PLA2G4C, TRIM38, BIN2, PARVG, TRIM25, IFI35, IFI27
Column: 13365_2020_927_MOESM2_ESM.docx-1-Over-expressed_Gene
Caption: Paired-end reads were trimmed using trimmomatic (v 0.36) (Bolger et al. 20**1**)  Supplementary file2 (DOCX 243 KB)

Genes (13): PARP3, PARP12, PARP1, PARP14, PARP16, PARP2, PARP15, PARP10, PARP6, PARP4, PARP11, PARP8, PARP9
Column: 13365_2020_927_MOESM2_ESM.docx-3-PARPs
Caption: Paired-end reads were trimmed using trimmomatic (v 0.36) (Bolger et al. 20**1**)  Supplementary file2 (DOCX 243 KB)

Paper: PMC7786889
